Gene lists read by software from the paper's tables and supplementary files (Rummagene). Names were converted to human gene symbols, whatever the organism studied; row order is not kept.

Genes (6): INHA, NIBAN1, NR1H2, NR5A1, SCUBE2, TCF7L2
Column: ijms-25-10109.nxml-Table_2-Gene_Name

Paper: PMC11432463
